Paper: PMC12270915
Source: Rummagene, which extracts columns of genes from supplementary tables. Genes are given as human symbols even where the study used another organism, and not in the table's order.

Column: 41556_2025_1696_MOESM3_ESM.xlsx-Supplementary_Table_3_Cell-cel-ligand
Genes (45): CTF1, PDGFB, NTF4, WNT5A, TGFB1, MDK, PTN, SEMA3A, SPP1, SEMA3B, GDF11, SEMA3C, PDGFA, GAS6, SEMA3F, BMP7, ANGPTL2, POSTN, MIF, EDN1, WNT6, PDGFD, BMP4, WNT10B, WNT4, C5, GRN, CXCL12, VEGFA, NAMPT, WNT7A, ANXA1, PDGFC, WNT2B, SEMA3D, WNT7B, INHBB, WNT2, ANGPTL4, HBEGF, IGF2, EDN3, HGF, PSAP, WNT5B

Column: 41556_2025_1696_MOESM3_ESM.xlsx-Supplementary_Table_3_Cell-cel-receptor
Genes (38): MCAM, SDC2, SORT1, GPR37, PDGFRB, CXCR4, IGF2R, MET, IGF1R, PTPRZ1, SDC4, SDC1, FZD3, LILRB3, AXL, FPR1, FZD7, KDR, FZD2, NTRK2, EGFR, TLR4, PDGFRA, SDC3, EDNRB, LRP1, C5AR1, INSR, ACVR2B, PLXND1, TYRO3, FZD8, CDH11, ACKR3, FZD6, MERTK, NUCLEOLIN, EDNRA

Column: 41556_2025_1696_MOESM3_ESM.xlsx-Supplementary_Table_3_Cell-cel-ligand_1
Genes (30): IGF2, FGF2, WNT2, POSTN, PROS1, PSAP, BMP4, SPP1, TGFB2, TGFB1, GAS6, ANGPTL2, CTF1, PTN, INHBB, ANXA1, PDGFA, BMP7, GDF11, SEMA3B, NAMPT, GZMA, VEGFA, MIF, GRN, HGF, WNT5B, IL11, ANGPTL4, MDK

Column: 41556_2025_1696_MOESM3_ESM.xlsx-Supplementary_Table_3_Cell-cel-ligand_2
Genes (20): VEGFA, HBEGF, PSAP, POSTN, LGALS9, CCL3, IGF1, GAS6, TNF, CCL3L1, ANXA1, NAMPT, ANGPTL4, TGFB1, PDGFB, SPP1, MIF, GRN, MDK, RETN

Column: 41556_2025_1696_MOESM3_ESM.xlsx-Supplementary_Table_3_Cell-cel-receptor_2
Genes (26): CAP1, IGF1R, KDR, SORT1, PTPRC, SDC2, INSR, AXL, TNFRSF1A, MERTK, SDC4, EGFR, CCR1, GPR37, TNFRSF1B, CDH11, TYRO3, FPR1, SDC1, HAVCR2, SDC3, PDGFRA, PDGFRB, PTPRZ1, TLR4, ACKR3

Column: 41556_2025_1696_MOESM3_ESM.xlsx-Supplementary_Table_3_Cell-cel-pathway_name_2
Genes (10): IGF1, EGF, PSAP, SPP1, NAMPT, VEGFA, TNF, GRN, MIF, CRYGC

Column: 41556_2025_1696_MOESM4_ESM.xlsx-Fig_1d-features_plot
Genes (29): PCLAF, TK1, ZWINT, FOLR2, KIF23, COL5A1, CDH1, POSTN, SRGN, CENPM, IGFBP2, ADAMTS9, CD36, MAD2L1, GABRP, VTCN1, CENPK, TYMS, KRT18, MRC1, PTPRC, VIM, IGFL2, MGP, COL6A1, CDK1, STMN1, DLK1, CLDN6

Column: 41556_2025_1696_MOESM6_ESM.xlsx-Fig3e-Unnamed_0
Genes (58): INHBA, EPGN, WNT2, PDGFA, WNT2B, GDF11, WNT6, PDGFB, WNT8B, WNT5A, WNT10B, BMP10, WNT4, GDF5, INHBB, BMP6, GDF9, BTC, WNT9A, BMP2, NDP, WNT7A, IGF1, WNT16, PDGFC, GREM2, WNT10A, PDGFD, TGFB2, CHRD, MSTN, TGFB1, SPP1, AREG, TGFA, WNT7B, FST, HBEGF, BMP4, IGF2, TGFB3, BMP5, GDF15, EGF, WNT1, WNT3A, GREM1, MDK, NOG, MIF, WNT11, HGF, WNT3, LEFTY1, WNT9B, LEFTY2, BMP3, BMP7

Column: 41556_2025_1696_MOESM8_ESM.xlsx-EDFig4b-Unnamed_0
Genes (99): KRT19, CLIC3, PRDX4, MDK, IGDCC3, SERPINH1, COPZ2, RPS14, EEF1B2, C19orf33, CADM1, PTGES, NPY, SLC2A1, PLP2, CTHRC1, TMEM98, IGFBP3, DCN, SPINT1, SPATS2L, PDPN, FMOD, IGFBP2, CREB3L1, EMP2, RGS4, LY6E, RABAC1, RPL7A, GAPDH, IRX1, LGALS1, FN1, PEG10, RPS2, EPCAM, DLK1, RPL27A, ERRFI1, FRZB, RPS8, AQP1, IGFBP5, MEST, DKK1, RCN3, FKBP11, GPC3, GNAS, SPINT2, IFITM3, VIM, EGFR, CHN1, SPARC, MUC16, NME2, CDH3, CLDN4, LUM, MGP, OSTC, RPL10, LGALS3BP, EGLN3, PCOLCE, ISYNA1, OLFML3, TNC, GABRP, C12orf57, SLC2A3, RPS18, CLDN6, KRT8, IGFL2, ANXA1, VTCN1, FKBP7, FABP5, KDELR2, SFRP2, NPW, KRT18, TSTD1, COXFA4L3, RPL17, PPIB, CCN1, TPM1, TACSTD2, POSTN, RPL23A, CLDN15, TIMP1, CRABP1, CRABP2, S100A16

Column: 41556_2025_1696_MOESM8_ESM.xlsx-EDFig4d-TPM_value
Genes (7): SOX2, SOX9, STMN2, GAP43, DCX, ID4, NCAM1
